Paper: PMC6512762
Gene lists read by software from the paper's tables and supplementary files (Rummagene). Names were converted to human gene symbols, whatever the organism studied; row order is not kept.

Column: peerj-07-6924-s002.xlsx-Sheet1-Data_S2_Raw_data_for_survival_and_reproduction_tests
Caption: Raw data for survival and reproduction tests  Click here for additional data file
Genes (28): ACRBP, ADAM2, BRDT, CAGE1, CRISP2, CTCFL, DDX43, DDX53, DKKL1, FMR1NB, FTHL17, KDM5B, KNL1, LDHC, LIPI, LUZP4, MAGEC1, MAGEC2, MORC1, NXF2, PAGE5, PRSS50, SAGE1, SPA17, SPO11, SYCP1, TAF7L, TFDP3
